Paper: PMC6798392
Source: Rummagene, which extracts columns of genes from supplementary tables. Genes are given as human symbols even where the study used another organism, and not in the table's order.

Column: Table_2.xlsx-LL_node_table-Unnamed_2; Table_2.xlsx-LL_node_table-Unnamed_19
Caption: list of all the genes in the network and their degree is given in **Supplementary File 2**  Click here for additional data file
Genes (71): AANAT ABRA ACADL ACKR5 ATRAID CCL1 CCL19 CCNB2 CCNB3 CDK1 CDKN1A CHAC1 CHST9 CIDEA COMMD4 CPXM1 CRB2 DBI DGAT2 DHCR7 DMTN DNAJA4 DUSP5 DUSP8 EMC4 FABP1 FABP4 FABP7 FAXDC2 FGF12 GADD45B GPR39 GTSE1 HINT2 HSP90AA1 HSPA4 HSPA8 HSPB7 HSPH1 IFT43 IGF1 IGSF5 LSS MT4 NELL2 NME4 NR4A3 NSDHL OTUD1 PDK4 PFKFB3 PITX2 PLIN1 RACGAP1 RFESD RRAD RRM2 RXRG SCD SCG2 SCP2 SESN1 SLC27A1 SMC2 SOCS2 SQLE SRGN THBS1 TP53I3 TTC28 ZMYM3

Column: Table_2.xlsx-HL_node_table-Unnamed_2; Table_2.xlsx-HL_node_table-Unnamed_18
Caption: list of all the genes in the network and their degree is given in **Supplementary File 2**  Click here for additional data file
Genes (70): ACTA1 ACYP1 ACYP2 ADD2 AGO2 AKR1D1 ALDH1A1 AMER3 APOA1 ARID5A ARRDC2 ATRAID CDK1 CHAC1 COL12A1 COMMD4 DACT2 DBI DGAT2 DUSP5 DUSP8 EMC4 F13A1 FABP1 FABP4 FBXO32 FCGBP FGF1 FGF10 FGF12 FGF16 FOS GADD45B GSTZ1 GTSE1 H1-0 HINT2 HMGA1 HSPA8 HSPB1 HSPB7 HSPH1 IFI27L2 JCHAIN JUN KLHL38 LPAR1 LRRC4 MT4 MUC13 NR4A3 OTUD1 PDK4 PLIN1 PPP1R1B RBP7 REXO1 RFESD RPS28 RRAD SCD SEC61G SESN1 SMC2 SMOC2 SOCS6 SRGN TP53I3 TTC32 TTLL9

Column: Table_2.xlsx-Genes_Common_Between_Networks-List_of_Genes_found_to_be_common_between_the_Lowland_and_Highland_networks
Caption: list of all the genes in the network and their degree is given in **Supplementary File 2**  Click here for additional data file
Genes (30): ATRAID CDK1 CHAC1 COMMD4 DBI DGAT2 DUSP5 DUSP8 EMC4 FABP1 FABP4 FGF12 GADD45B GTSE1 HINT2 HSPA8 HSPB7 HSPH1 MT4 NR4A3 OTUD1 PDK4 PLIN1 RFESD RRAD SCD SESN1 SMC2 SRGN TP53I3

Column: fgene-10-00993.nxml--Gene
Caption: (Schmittgen and Livak, 2008). All the primers used in the analyses are listed in **Table 1**  List of primers used for qRT-PCR validation of RNA-Seq resultsHSPH1SRGNATRAIDMT4PDK4OTUD1GAPDH
Genes (7): ATRAID GAPDH HSPH1 MT4 OTUD1 PDK4 SRGN

Column: Table_1.xlsx-ALL_H-Gene_Symbol
Caption: . A list of all the DEGs identified in this study is given in **Supplementary File 1**  Click here for additional data file
Genes (235): ABRA ACADL ACBD7 ACKR5 ACSM4 ACTN4 ACYP1 ADAMTS10 ADGRG6 ADRB3 AEBP1 AHSG AIMP1 AKR1D1 ALG11 AMPD2 AP1M2 ARAP3 ARHGEF17 ARK2N ASAP3 ASRGL1 ATP5MC3 ATP8B3 ATRAID B3GAT2 BBOF1 C1QA CACNB1 CALB2 CAPRIN1 CD2 CERS6 CFC1B CHCHD10 CIDEA CLEC3A CNTF CNTFR COL11A1 COMMD4 COX17 CPXM1 CREM CSPG4 CTNNA2 DBI DCAF6 DENR DGAT2 DMTN DNM2 DRC8 DYNLT2 ECHDC2 EIF2B5 ELAPOR1 ELF3 EMC4 ENKUR ENTR1 EXD3 FABP7 FAM3B FAM3C FAXDC2 FCGBP FER1L5 FGF12 FGF18 FKBP6 FMOD FSD1 GADD45B GASK1B GCNT1 GH1 GPR39 GRIA3 GRID2 GRIK1 GTSF1 HINT2 HMGA1 HNRNPK HNRNPUL1 HOXB4 HPGD HPX HSCB HSPA8 HSPB7 IFT43 IFT88 IGSF5 IL34 INAVA INHBA INPP4A INSC INTS3 IRX6 JCHAIN JPH3 KCNAB2 KCNE2 KCNK15 KIF12 KIF21A KIFC1 KRT8 LAMTOR2 LGALS1 LGALS4 LPP LSM5 MAF1 MAPT MC5R MDGA2 MED9 MEST MGST2 MGST3 MRPL21 MRPL23 MSC MT4 MTURN MYF6 MYOC NAAA NDNF NDUFA2 NDUFV2 NIPA1 NKAIN2 NMB NME4 NOXRED1 NPR2 NR2F1 NSMCE2 NSUN6 NTSR1 ODF1 OSBPL7 OXCT1 P4HA3 PAQR5 PCGF2 PCP4 PCSK4 PDE1B PDE8A PFDN1 PHYHIPL PIAS3 PITX2 PIWIL2 PLB1 PLCD3 PLPPR1 PNKD PNPO POLA2 POLR2K PPP1R1B PROK1 PRSS57 PSMA3 PSMA7 PTAFR PTRHD1 PTX3 RASGRF1 RD3L REM1 RGN RIPPLY2 RPS28 S100A10 S100A13 S100A4 SCP2 SDCBP2 SDR42E2 SECISBP2L SH3PXD2A SLC16A2 SLC1A1 SMC2 SMPD1 SMYD1 SMYD2 SNAP25 SNRPD1 SNRPF SNTN SOCS2 SOX5 SPATA4 SPC25 SPCS1 SPP2 SPRTN SRCIN1 SRGN STIP1 STMN2 SYNDIG1 SYPL2 TANGO6 TBX5 TCF4 TESK1 THRSP TIGAR TIMM13 TMA16 TMC6 TMEM220 TNNC2 TP53I3 TRIM28 TTPAL UQCR10 USF1 UXS1 VDAC2 XKR9 XPC ZNF302 ZNF362 ZP1

Column: Table_1.xlsx-CLL_H-Gene_Symbol
Caption: . A list of all the DEGs identified in this study is given in **Supplementary File 1**  Click here for additional data file
Genes (109): ACKR5 ACTA1 ALB AMIGO2 ARHGAP8 ART4 ATG2B ATPSCKMT ATRAID AURKA BCAN BDKRB1 BUB1 CCDC102B CCL1 CCNB3 CDK1 CENPH CFAP161 CHAC1 CIDEA CIDEC CIMIP1 CNTNAP5 COMMD4 CPNE5 CRPPA DDX11 DGAT2 DLG2 DUSP5 ECT2 EMC4 EML5 ENTPD3 EOMES FABP4 FANCC FGB FGF12 FOXK1 GADD45B GIPR GPC5 GPD1 GPR39 GPR50 GTSE1 HCRT HINT2 HSPA8 HSPB7 IGDCC3 IGSF5 IL6 INHA ITGB6 KCNJ5 LCAT LRRC3B MASTL MSMB MT-ND6 MT4 MYBPH MYH7 NDNF NELL2 NES NME4 NR4A3 NTRK2 PITX2 PLIN1 PPDPFL PRKX RABGEF1 RACGAP1 RASD1 RBP7 RET RFESD RNF157 RPL29 RSPO3 RXRG SCD SELE SIGIRR SLC30A2 SLC4A1 SLC52A3 SNCA SNTN SRGN SSTR2 ST6GAL2 ST6GALNAC5 SV2A TET3 THRSP TMEM179 TRPV1 TTC28 TTC32 TUBB3 USP53 WDR17 XKR9

Column: Table_1.xlsx-AHL_H-Gene_Symbol
Caption: . A list of all the DEGs identified in this study is given in **Supplementary File 1**  Click here for additional data file
Genes (117): ACTA1 ACVR2B ACYP2 AGO2 AHSG AKR1D1 ALB ALDH1A1 ANKRD1 AQP3 ARK2N ATRAID CCL19 CD180 CD40LG CDK14 CENPU CGN CHRNA4 CHTF8 CIDEA CLDN2 COL11A1 COMMD4 DACT2 DGAT2 DLG2 DMRTB1 EMC4 ENDOU EPSTI1 F13A1 FABP4 FAM171B FCGBP FGB FMOD GADD45B GALNT6 GREM1 GSTA3 GTSE1 HACD2 HAUS1 HAUS8 HHATL HINT2 HMGA1 HPX HSBP1L1 HSPA8 HSPB7 IGSF21 IL17RD JCHAIN KCNK15 KCNQ4 KIFC1 LRFN5 LRRC4 LYG2 METTL24 MIS12 MMP9 MSMB MT4 MUC13 MYH7 MYL1 MYLK MZB1 NEB NPTX1 NR2C2AP NR4A3 PCP4 PCSK4 PDE6H PDK4 PHGDH PITX2 PLB1 PLIN1 PNPLA8 PPEF1 PPP1R1B PRDM5 PROKR2 PRUNE2 PTX3 RBP7 RPL29 RPL9 RPS21 RPS3 RYR3 SAG SCD SERPINB10 SH3TC1 SLC30A2 SLC38A4 SMC2 SMOC2 SNTN SPINK2 SRGN SSTR2 TCF4 THRSP TP53I3 TTR TUBB3 WNT16 ZBTB16 ZNF385C ZNF507

Column: Table_1.xlsx-CHL_H-Gene_Symbol
Caption: . A list of all the DEGs identified in this study is given in **Supplementary File 1**  Click here for additional data file
Genes (85): ACTA1 ACYP1 ADD2 AHNAK2 AKR1D1 ALDH1A1 APOLD1 ATRAID CDH23 CHAC1 CLUH CNP COL12A1 COMMD4 DGAT2 DUSP5 EGR1 EMC4 EMILIN3 EPHA6 ERBB4 ETV4 FABP4 FCGBP FGF12 FOS GABRG1 GADD45B GATA3 GKN2 GPD1 GPR50 GRID2 H1-0 HCN3 HCN4 HINT2 HMGA1 HPGD HSPA8 HSPB7 INHA JCHAIN KLF4 LAD1 LAMTOR2 LECT2 LPAR1 LPP MT4 MUC13 NES NINJ2 NKAIN2 NR4A3 NUDT1 OSTN P4HA3 PDK4 PLIN1 PPP1R1B RABGEF1 RAD23A RBP7 REM1 RIC3 RPS28 SCD SLC45A2 SLC5A6 SMOC2 SOCS6 SRGN SSTR2 ST6GALNAC5 STMN2 SV2A TANGO6 THRSP TIMCC TSHZ2 TTC32 YJEFN3 ZP1 ZZEF1

Column: Table_1.xlsx-ALL_M-Gene_Symbol
Caption: . A list of all the DEGs identified in this study is given in **Supplementary File 1**  Click here for additional data file
Genes (259): AANAT ACKR1 ACOT11 ACTB ACTC1 ADAMTS1 ADAMTSL2 ADD2 ADGRB1 ADPRHL1 ADRB1 AGO2 AIFM2 AKAIN1 ALDH1A3 ALK ALOX5AP ALPL APOLD1 ARHGAP25 ARRDC2 ASB9 ASNS ATG10 ATP2C2 BANK1 BATF BDKRB1 BLK BMF BMPER BOC C1S CA3 CALHM2 CAMTA1 CARD11 CASS4 CAVIN3 CCDC71L CCDC85A CCL1 CCL19 CCN1 CCN2 CCNB2 CCNB3 CCR5 CCSAP CD247 CD3E CD83 CDC20 CDCA3 CDH20 CDK1 CDK18 CDKN1A CELF3 CERS5 CHAC1 CHODL CHRNA4 CHST9 CKS1B CNN2 COL20A1 COL6A3 CPS1 CPXM1 CRB2 CREG1 CRELD2 CX3CR1 CYYR1 DBX2 DHCR7 DIPK1C DIRAS2 DLK1 DMTN DNAJA4 DNAJC6 DPYSL3 DUSP1 DUSP10 DUSP5 DUSP8 EGR1 EMILIN3 ENG EPAS1 ESR2 FBXO32 FGF1 FMNL1 FNDC1 FOS FREM1 FRZB FSCN1 FUT4 FZD7 FZD8 GADL1 GAS7 GDNF GFI1B GINS2 GJB6 GOLGB1 GRAP GRB10 GZMM H1-0 HBE1 HECW1 HELLS HERC1 HOXC6 HS3ST2 HSP90AA1 HSPA4 HSPA8 HSPB7 HSPH1 IFT43 IGF1 IGSF3 INCENP ISM1 ITGB2 ITGB3BP JAK3 JAML KCNE3 KIF11 KIF23 KIF4A KL KLF15 KLF2 KLHL3 KLHL38 LCP1 LGALS2 LNPEP LPXN LRRK1 LSP1 LSS MARCO MATK MBLAC2 MCM3 MCM5 METTL21C MISP MKI67 MMP28 MPEG1 MPZ MTR MUSTN1 MXRA5 MYBPC1 MYCL MYH11 MYMK MYO1F MYO1G MYOG NELL2 NETO2 NFKBIE NFKBIZ NGEF NPNT NR4A3 NRSN1 NSDHL NUF2 NUSAP1 NXNL1 OMG OTUD1 PDE10A PDK4 PENK PFKFB3 PIK3R5 PIK3R6 PLD4 PLK1 PM20D2 PPP1R36 PTPN22 PXDNL RAB44 RAC2 RACGAP1 RAD51B RASSF2 RBP1 RERE RFESD RHOG RRAD RRM2 SAMSN1 SANBR SARDH SASH3 SCG2 SERINC4 SESN1 SH2D1B SIGLEC1 SKAP1 SLC25A15 SLC27A1 SLC2A10 SLC2A6 SLC38A4 SLC41A3 SLC71A1 SMC2 SNAP91 SOCS1 SOCS6 SOX8 SPI1 SPTSSB SQLE SRPK3 STING1 SWAP70 TAGAP TENM4 TENT5C THEMIS2 TMEM220 TNC TNMD TNNT2 TOP2A TPP2 TRAT1 TYMS UBASH3A UBE2T UNC45B UPP2 VWA1 WBP1L WNK4 ZAP70 ZIC4 ZMYM3

Column: Table_1.xlsx-CLL_M-Gene_Symbol
Caption: . A list of all the DEGs identified in this study is given in **Supplementary File 1**  Click here for additional data file
Genes (100): AANAT ABRA ACYP2 AMY2A ARPC1A ASNS ATF3 BACH1 BMP7 CA3 CACNG1 CCL19 CCL4 CHGB CHST15 CHST9 CMPK2 CPN1 CRB2 CRPPA CYP2U1 CYSLTR1 DNAJA4 DOK5 DUSP12 DUSP8 ECH1 EDA2R ETS2 FABP4 FAM110A FOSL2 FOXO1 GIPC3 HSF2BP HSP90AA1 HSPA4 HSPA8 HSPH1 KCNIP2 KCNN1 KIF11 KL KLF6 LDLRAD1 LPP LYVE1 MAL2 MAP3K4 MGAT5B MMRN1 MPZ MTERF2 MTURN MYO1A NCEH1 NES NETO2 NIM1K NPTX1 NR4A3 NT5DC1 OSGIN1 OTUD1 PALMD PDE8B PDK4 PER2 PFKFB3 PIM1 PLA2G10 PNOC PRKG1 PTGER2 RBP2 RETREG1 RRAD SCG2 SELE SLC25A25 SLC35F3 SMPX SOCS2 SPTBN5 TAF1D TAL2 TBXA2R TFCP2 TGIF1 THBS1 TIMP3 TM6SF1 TMEM37 TRAF3IP2 TTC28 TTC7A TTLL9 VOPP1 XIRP1 ZMYM3

Column: Table_1.xlsx-AHL_M-Gene_Symbol
Caption: . A list of all the DEGs identified in this study is given in **Supplementary File 1**  Click here for additional data file
Genes (217): ACTR6 ACYP1 ADAMTS2 AGBL5 AGO2 ALB AMER3 APOA1 ARHGAP27 ARID5A ARPC4 ARRDC2 ATP5MC3 ATP5PD ATRAID B2M BIRC5 BRD9 C1orf53 C5orf63 CA3 CABP1 CABP2 CCDC152 CCN2 CD274 CD3D CD9 CDC26 CDCA3 CDK1 CDO1 CETN3 CFAP119 CHAC1 CHCHD10 CISD3 CKS1B CLEC19A CNPY3 COL12A1 COMMD3 COMMD4 COX17 COX6A1 COX7C CUTC CYP2D6 DBI DENR DGUOK DUSP8 DYNLL1 E2F5 ECE2 EFHD2 ENY2 EPB41L4A ETHE1 F13A1 FABP4 FAM167B FAM174A FBXO32 FER1L5 FHOD1 FOS FOXO1 G0S2 GLUL GNG2 GNG5 GNL1 GPX1 GSTZ1 GTSE1 H1-0 HDDC2 HINT2 HMGXB4 HPX HROB HSP90AA1 HSPA8 HSPB1 HSPB7 HSPB8 HSPH1 IFI27L2 IFT43 IGFBP5 IL1RAPL2 IMMP1L INHBA IPO11 IRF2BPL JTB KCTD20 KGD4 KLF15 KLHL38 LAMTOR2 LPP LRRC4 LSM5 LY96 LYRM2 MAP1LC3C MED9 MRPL13 MRPL17 MRPL18 MRPL21 MRPL23 MRPL44 MRPL54 MRPL9 MRPS12 MRPS21 MT4 MXD3 MYH13 MYO1A NDUFA2 NDUFAB1 NDUFC2 NHP2 NPB NPM3 NRN1 NTRK3 OTUD1 PAK1IP1 PDK4 PDRG1 PFKFB3 PGAM1 PHLDA2 PLK2 PM20D2 PMP22 PMVK POLR2L POLR3H PPIL1 PREB PRRG3 PSMB1 PTRH2 PTRHD1 PYM1 RBKS RERE REXO1 RFESD RNFT2 ROMO1 RPL13 RPL37A RPLP2 RPP14 RPS20 RPS23 RPS28 RPS8 RRAD S100A10 S100A13 SCD SDHAF3 SEC11C SEC61B SEC61G SELE SESN1 SETD9 SF3B6 SIM2 SLC25A33 SLC41A3 SLC47A2 SNAPIN SNRPD1 SNRPE SNRPF SNRPG SNW1 SOX18 SPCS1 SPSB1 SRGN SSBP3 STN1 SUV39H1 TBCA TET2 THY1 TIMM10 TIMM13 TLCD1 TMEM141 TMEM167B TMSB4X TMUB1 TRA2B TTC32 TTLL9 TXN UBN2 ULK2 UXS1 VPS37D WBP1L WDR74 WDR83OS ZFAND2B ZNF185

Column: Table_1.xlsx-CHL_M-Gene_Symbol
Caption: . A list of all the DEGs identified in this study is given in **Supplementary File 1**  Click here for additional data file
Genes (128): AANAT ACSBG2 ACTC1 ACYP2 ADAMTS19 ADD2 ADPRHL1 AGBL1 AMER3 AMPH ANXA1 AP1M2 ARID5A ARRDC2 ATF3 ATP1B1 BACH1 BEGAIN C1QTNF8 C2 CA3 CCL4 CD36 CDR2L CHAC1 CHST9 COL1A2 COL20A1 CPAMD8 CPZ CRB2 DACT2 DAZL DENND5B DKK3 DLK1 DOK5 DPYSL3 EFNB2 ETS2 FAM110A FBXO32 FGF1 FGF10 FGF16 FHL2 FOS FOXO1 GALNT17 GPM6A GSTZ1 GTSF1 H1-0 HACL2 HEBP2 HERC1 HHLA2 HOXB5 HSPA8 HSPH1 IFI27L2 INSRR IRS2 JUN KLHL38 LGALS1 LGALS3 LIPG LMCD1 LPAR1 LPP LRRC17 MAL2 MAP1LC3C MB MCM9 MGAT5B MMRN1 MPZ MTTP MTURN NEMP2 NSDHL NSG1 ONECUT3 OSGIN1 OTUD1 PDE8B PDE9A PDK4 PEAK3 PPIC RBP2 REEP6 RETREG1 REXO1 RFESD RGS4 RPS28 RRAD S100A4 SCD SCG2 SDK1 SELE SELP SEMA3A SLC2A10 SLC35F3 SMC2 SNCAIP SOCS2 SOCS3 SOCS6 SOX13 STARD4 STXBP5L SUSD4 SV2B TAF1D TBXA2R TET2 TGIF1 TMEM37 TMEM38B TTLL9 UBE3D XIRP1
